Paper: PMC11172638
Source: Rummagene, which extracts columns of genes from supplementary tables. Genes are given as human symbols even where the study used another organism, and not in the table's order.

Column: ijms-25-06202.nxml-Table_2-Unnamed_0
Genes (9): BMP2, BMP7, COL2A1, GAPDH, MMP13, MMP3, PTGS2, SIRT1, SOX9
